Paper: PMC6218427
Source: Rummagene, which extracts columns of genes from supplementary tables. Genes are given as human symbols even where the study used another organism, and not in the table's order.

Column: fnmol-11-00394.nxml--Protein
Caption: and are mainly driven by disease-specific mutations in RNA binding proteins (RBPs). There are **1**  A list of the most common genes implicated in amyotrophic lateral sclerosis (ALS) and other neurodegenerative disorders. Known biological functions of each protein are listedTDP-43FUSSOD1C9orf72Ataxin-2TauOPTNPFN1hnRNPA1, hnRNPA2B1VAPBVCPSETXDCTN1NEFHALS2CHMP2BANGUBQLN2SQSTM1TUBA4A7TBK1C21orf2NEK1CHCHD10TAF 15
Genes (20): ANG, TUBA4A, C9orf72, SETX, PFN1, FUS, OPTN, UBQLN2, CFAP410, VAPB, DCTN1, NEFH, CHMP2B, VCP, TARDBP, SQSTM1, SOD1, ALS2, NEK1, CHCHD10
